Paper: PMC11621899
Source: Rummagene, which extracts columns of genes from supplementary tables. Genes are given as human symbols even where the study used another organism, and not in the table's order.

Column: tp-13-11-1959-supplementary.pdf-2-HHIP
Genes (19): H2BC5 H4C3 H4C5 H4C8 HHIP HLA-C HOXA5 HSD17B3 ITCH JAZF1 LIMD2 LYN MAP3K3 MFAP2 MTCH2 MYL9 NCOA1 NCOA6 NECAB3
